Paper: PMC10205851
Gene lists read by software from the paper's tables and supplementary files (Rummagene). Names were converted to human gene symbols, whatever the organism studied; row order is not kept.

Column: 13402_2022_765_MOESM8_ESM.xlsx-Supplementary_Table_3-Supplementary_Table_3_TIC_marker_vector_leveraged_for_ranking_cell_line_subclusters_for_stemness_potential
Caption: **1**  Supplementary Tables (XLSX 37.8 KB)
Genes (25): CD34, SOX2, SALL4, PROM1, CD151, CD96, THY1, SDC1, CD24, DPP4, CD19, ALDH1A1, CXCR1, ANPEP, FUT4, ITGB1, CD47, CXCR4, CD44, PTPRC, HAVCR2, CD38, KLF4, NGFR, CEACAM6

Column: 13402_2022_765_MOESM8_ESM.xlsx-Supplementary_Table_3-Unnamed_1
Caption: **1**  Supplementary Tables (XLSX 37.8 KB)
Genes (43): PODXL, CD44, IL3RA, CD34, CD19, SDC1, DPP4, SALL4, NES, CEACAM6, MS4A1, KIT, CXCR4, SOX2, CD47, ALDH1A1, ENG, MSI1, CD96, EPCAM, ANPEP, NANOG, CD151, THY1, ZFP42, CXCR1, CD24, MYC, LGR5, CD27, CD38, FUT4, PTPRC, PROM1, NGFR, ALCAM, KLF4, ITGB1, POU5F1, CEACAM1, ITGA6, BMI1, HAVCR2

Column: 13402_2022_Article_765.nxml--Marker_Identification
Caption: Breast cancer disease subtypes are categorized by ER, PR, and HER**2**  Characterization vectors for each processed BC cell lineCTAG2SRGNFAM3BANKRD30ATFF1SERPINA6SLC1A6ALDH3A1FAM9CWFDC2COL1A2MAGEA4
Genes (12): SLC1A6, ALDH3A1, CTAG2, COL1A2, FAM3B, WFDC2, SRGN, SERPINA6, FAM9C, MAGEA4, TFF1, ANKRD30A
